Source: Rummagene, which extracts columns of genes from supplementary tables. Genes are given as human symbols even where the study used another organism, and not in the table's order.

Genes (572): AAGAB, ABCB10, ACBD6, ACOT6, ACSF3, AFF4, AFMID, AGGF1, AGL, AGPAT5, AGRN, AHCTF1, AHCYL1, AK2, AK4, AKAP10, AKAP9, ALDOC, ALG2, ALG9, ALKBH5, ANAPC1, ANKLE2, ANKRD12, ANKRD37, APIP, ARB2A, ARHGAP12, ARL5A, ASL, ASNS, ASXL2, ATG10, ATP11B, ATP13A2, ATP5PO, AZI2, B3GALNT2, B3GALT6, BCKDHA, BCKDHB, BCL10, BCL3, BHLHE40, BLOC1S4, BMPR2, BNIP3L, BRK1, BTAF1, BTBD1, BUD23, BUD31, C16orf46, C1orf174, C2CD3, C3orf18, CABIN1, CAPN2, CAPN7, CAPZA2, CATSPERD, CBX8, CCDC107, CCDC47, CCSAP, CD320, CDC73, CDKN1C, CDKN2C, CDON, CENPP, CEP85, CFDP1, CHAF1A, CHML, CIAPIN1, CLCN2, CLCN6, CLDN6, CLK3, CNIH1, CNOT2, CNOT9, CNST, COQ6, COQ9, CORO1C, COXFA4, CPEB2, CREB3L2, CRKL, CSRNP1, CTDP1, CTDSP1, CTNNB1, CUL9, CUTA, CYB5R4, CYC1, CYCS, CYP20A1, DARS1, DDHD2, DDI2, DDIT4, DDX41, DDX42, DDX46, DDX50, DENND4B, DHCR24, DHFR, DHX30, DLG1, DNAJC11, DNAJC30, DOT1L, DRAM1, DUS3L, DUSP1, DUSP12, DUSP5, DUT, DYRK1B, EDEM1, EED, EFEMP2, EI24, EIF4A1, EIF4A3, ELOVL1, EMP3, EMSY, ENO1, ENO2, ENOSF1, ENTPD4, EOLA1, EPN1, EPS15L1, ERO1A, ESCO1, ESYT2, EVX2, EXOSC5, FAF1, FAM162A, FAM168B, FASTKD4, FBXO21, FBXO5, FEM1C, FEZ2, FGGY, FIGNL1, FKBP14, FKBP9, FOXK2, FRG1, FRS3, FTH1, FXN, G3BP1, GAL3ST3, GALNT2, GAN, GAPDH, GBE1, GCLC, GDPD5, GGACT, GGCX, GLB1, GNB1L, GNL2, GNL3, GPAT4, GPD1L, GPN3, GPT2, GTF2I, GTF2IRD2, GTF2IRD2B, GTPBP2, GUK1, H2AC11, H2BC11, H6PD, HDAC3, HECTD1, HELZ, HEMK1, HILPDA, HIPK3, HIRA, HM13, HNRNPUL2, HOXD10, HOXD11, HOXD12, HOXD13, HSPA9, IBA57, IFNGR1, IFT172, IFT70A, IL10RB, IL17RA, IMMP2L, ING2, INSIG1, INSIG2, IPO13, IPPK, IRF2BP1, JADE1, JMJD6, JUN, JUND, KANSL1L, KAT6B, KCTD11, KCTD3, KDM3A, KDM4B, KDM4C, KDM5B, KDM7A, KHDRBS1, KIFC1, KLHL22, KMT2E, KPNB1, KRABD3, KXD1, LAMTOR5, LASP1, LCMT2, LCOR, LDHA, LEP, LGALS1, LIMD1, LMLN, LNPK, LONP1, LPIN2, LRRC37A3, LRRC8D, LTN1, LYSMD3, LZIC, LZTR1, MACIR, MACO1, MAD2L1BP, MAFF, MALT1, MAN2C1, MAP1LC3B, MAP2K1, MAP3K4, MAPDA, MAPK7, MAST2, MCCC1, MCM3AP, MED8, MEF2D, METAP1D, METTL23, MGRN1, MIF, MIMS1, MINDY2, MIOS, MIX23, MKLN1, MKRN1, MLH3, MLXIP, MOB4, MPI, MRPL40, MRPL45, MRPS15, MSH3, MTCH2, MTERF3, MTFP1, MTHFD1L, MTHFR, MTR, MTX1, MXD4, NAMPT, NARF, NAT10, NCBP2, NCKIPSD, NCLN, NCOA3, NCOA5, NCOA6, NDC1, NDUFC2, NDUFC2-KCTD14, NENF, NIPA2, NIT2, NMNAT1, NOC3L, NOCT, NOD2, NOL3, NOL8, NPHP3, NPPB, NRF1, NSMCE3, NUDT18, NUP42, NUP43, NUP58, ODAD1, OPA3, OPN3, ORMDL1, OST4, OSTM1, OXSM, P4HA1, P4HB, PAFAH2, PARP1, PARP16, PARP6, PBRM1, PCMT1, PDAP1, PDCD6IP, PDHX, PDIA3, PDIA6, PDK1, PDK3, PDXK, PDXP, PEMT, PFKFB3, PFKFB4, PFKL, PGAM1, PGK1, PGLS, PHF19, PI4KA, PJVK, PKD1, PLCD1, PLEKHA8, PLIN2, PMS1, POFUT4, POLD2, POM121, POM121C, POR, PPIL2, PPME1, PPP1CB, PPP1R21, PPP1R3G, PPP1R8, PPP2R5B, PPP2R5E, PPP4R3B, PRICKLE3, PRICKLE4, PRKRA, PRKRIP1, PRMT6, PRPF6, PSMC4, PTCH1, PTDSS1, PTGFRN, PTP4A2, PUS7, QSOX2, RAB6A, RAD18, RAD51C, RAN, RAVER1, RBM43, RBPJ, RBX1, RCC1, REEP3, REL, RELA, RELL2, RELT, REPIN1, RFESD, RHOT1, RNASET2, RNF187, RNMT, RPL14, RPS3, RPS8, RSBN1, RTL10, RUSF1, RYBP, SAP30, SAYSD1, SCAP, SDF2L1, SDF4, SDHAF1, SEC61B, SEC61G, SERTAD1, SERTAD2, SF3B2, SH3GL1, SH3GLB1, SIDT2, SIK2, SLC12A2, SLC12A6, SLC16A3, SLC25A13, SLC2A1, SLC35E1, SLC6A6, SLTM, SMAP1, SMARCAD1, SMARCC1, SMIM11, SMYD2, SMYD3, SNAP29, SNAPC3, SNAPIN, SNX14, SNX27, SNX3, SPCS2, SPG21, SPOPL, SRSF3, SRSF4, STARD4, STMP1, STX7, SYNCRIP, SYNGAP1, SZT2, TAL1, TAOK1, TARDBP, TBC1D32, TBC1D9B, TBL2, TCF15, TENT4A, TENT4B, TES, TET2, TEX14, TFB2M, TFF3, TFG, TFRC, TGFBR1, THBS3, THOC6, TK1, TLCD3A, TMEM14B, TMEM179B, TMEM18, TMEM214, TMEM248, TMEM250, TMEM45A, TMEM50B, TMEM64, TMEM87B, TMEM95, TMPPE, TMSB10, TMX1, TNFRSF12A, TNIP1, TOMM20, TPGS2, TPI1, TRIB2, TRIM33, TRIM39, TRIM39-RPP21, TRIM58, TRIT1, TRMU, TSNAX, TSPAN16, TTC21B, TXNDC11, TXNL1, UBA6, UBC, UBE2K, UBE2V2, UBE2Z, UFSP2, UGDH, UNC119B, UNK, USP28, USP3, USP32, USP37, USP48, VCL, VDAC1, VDAC2, VKORC1, WASF2, WDR26, WDR45B, WRNIP1, WSB1, XPNPEP1, XRRA1, XXYLT1, XYLB, XYLT2, YBEY, YDJC, YEATS2, YPEL1, ZBTB1, ZBTB25, ZBTB35, ZBTB37, ZCCHC8, ZCWPW2, ZFP69B, ZFYVE9, ZKSCAN2, ZNF280B, ZNF292, ZNF318, ZNF326, ZNF33A, ZNF341, ZNF432, ZNF500, ZNF517, ZNF557, ZNF562, ZNF653, ZNF74, ZNF770, ZNF84, ZNF862
Column: 40170_2019_206_MOESM8_ESM.xlsx-581_common_peaks-Supplemental_Table_1_ChIPseq_data
Caption: (TSSs, − 5kb to + 1 kb, Additional file 1: Figure S1a, Additional file **8**)  Additional file 8: Supplemental Table 1. ChIPseq data

Genes (107): ABCC5, ACVR1, ADD1, AIFM2, ALG6, ANKRD11, ARRDC3, ASH2L, ATP10D, BLOC1S3, BTG1, CAPN15, CAPZB, CARMIL1, CCNT1, CDC42EP3, CDK11B, CNPY3, DBF4, DCAF16, DNAI1, DPH7, DRAP1, EEFSEC, EML4, ENDOD1, ERAP1, GATA6, GET1, GLRX2, GPR107, GPR180, H2AC7, H2AC8, H3C4, H4C5, HBP1, HEYL, IKZF2, KAT5, KCNK6, KDM4A, KDSR, KIFBP, KLHL36, LIX1L, MAK, MAP3K2, MAPRE3, MFGE8, MRNIP, MSL3, NADSYN1, NCAPG, NDUFB7, NEMP2, NFIL3, NIPAL3, NMRK1, NNT, NUCLEOLIN, OSTF1, PC, PDE3B, PDIK1L, PEX5, PGBD1, PGRMC1, PKP3, PPARGC1B, PPM1F, PPP1R11, PPP1R12B, PPP1R3B, PRAME, PSMA1, RHEBL1, RIPOR1, RNF103, RO60, SDCBP, SEMA7A, SFPQ, SKIL, SLC25A40, SMIM13, SNX2, SRBD1, STAU1, SYAP1, SYPL1, TAB1, TEX10, TFAM, TIMM22, TRAPPC6A, TRMO, TSPAN14, TXN, UCHL5, UPP2, USP7, VPS37C, WWOX, YIF1B, ZNF354B, ZNF546
Column: 40170_2019_206_MOESM8_ESM.xlsx-111_HIF2_peaks-Supplemental_Table_1_ChIPseq_data
Caption: (TSSs, − 5kb to + 1 kb, Additional file 1: Figure S1a, Additional file **8**)  Additional file 8: Supplemental Table 1. ChIPseq data

Genes (24): AHR, ARNT, ATF3, CREB1, E2F1, E2F4, E4F1, ELK1, ETS1, GABPA, GABPB1, GTF3A, HIF1A, JUN, MAX, MYB, MYC, MYCN, NRF1, PAX4, SF1, SP1, YY1, ZBTB14
Column: 40170_2019_206_MOESM8_ESM.xlsx-GREAT_HIF1_prom_motifs_-5kb_1kb-TF; 40170_2019_206_MOESM8_ESM.xlsx-GREAT_HIF1_prom_motifs_-5kb_1kb-Unnamed_16
Caption: (TSSs, − 5kb to + 1 kb, Additional file 1: Figure S1a, Additional file **8**)  Additional file 8: Supplemental Table 1. ChIPseq data

Genes (8): AHR, E2F1, E2F4, ELK1, HIF1A, NRF1, SF1, SP1
Column: 40170_2019_206_MOESM8_ESM.xlsx-GREAT_HIF2_prom_motifs_-5kb_1kb-TF; 40170_2019_206_MOESM8_ESM.xlsx-VENN_motif_search-9_common_elements_in_TF_motifs_HIF1_and_TF_motifs_HIF2
Caption: (TSSs, − 5kb to + 1 kb, Additional file 1: Figure S1a, Additional file **8**)  Additional file 8: Supplemental Table 1. ChIPseq data

Genes (16): ARNT, ATF3, CREB1, E4F1, ETS1, GABPA, GABPB1, GTF3A, JUN, MAX, MYB, MYC, MYCN, PAX4, YY1, ZBTB14
Column: 40170_2019_206_MOESM8_ESM.xlsx-VENN_motif_search-16_elements_included_exclusively_in_TF_motifs_HIF1
Caption: (TSSs, − 5kb to + 1 kb, Additional file 1: Figure S1a, Additional file **8**)  Additional file 8: Supplemental Table 1. ChIPseq data

Paper: PMC6935105 (part 3 of 3)
